Source: Rummagene, which extracts columns of genes from supplementary tables. Genes are given as human symbols even where the study used another organism, and not in the table's order.

Genes (18): VDR TRPV2 CALCR CALB1 TRPM7 RXRG FGFR4 SLC20A1 FGFR2 FGFR1 ATP2B1 FGFR3 TRPC1 SLC8A1 PTH1R CASR RXRA ATP2B4
Column: v1.xml-Table_1-Unnamed_0

Paper: PMC13738107
